Paper: PMC5355991
Gene lists read by software from the paper's tables and supplementary files (Rummagene). Names were converted to human gene symbols, whatever the organism studied; row order is not kept.

Column: srep44547.nxml--Gene_symbol
Caption: top DMRs (adjP < 0.05 and at least 10 CpG sites) are shown in **Table 2**  Differentially methylated regions in predefined genomic regions with adjusted p-value < 0.05 and containing at least 10 CpG sitesCCDC144NLRAET1LFLNBCCNYL1AMDHD2NUPL1PEX10CDX1UBE2Q2P1ETF1RAD21PSMA6GABPAATP5JCCDC121TDGF1TLE1APOA5CCDC158A1BGA1BG-AS1
Genes (18): A1BG AMDHD2 APOA5 ATP5PF CCDC121 CCDC158 CCNYL1 CDX1 CRIPTO ETF1 FLNB GABPA NUP58 PEX10 PSMA6 RAD21 RAET1L TLE1
